Source: Rummagene, which extracts columns of genes from supplementary tables. Genes are given as human symbols even where the study used another organism, and not in the table's order.

Genes (20): C1QTNF7, CC2D2A, CPEB2, CRMP1, EVC2, GRPEL1, HS3ST1, JAKMIP1, NSG1, PPP2R2C, RAB28, SLC2A9, SORCS2, STK32B, STX18, TADA2B, TBC1D14, TMEM128, WDR1, ZNF518B
Column: 12711_2026_1115_MOESM7_ESM.xlsx-PhylumASV6-SYMBOL

Genes (14): ABCE1, ANAPC10, ELMOD2, GAB1, HHIP, IL15, INPP4B, NOAZFP, RNF150, SMAD1, SMARCA5, TBC1D9, USP38, ZNF827
Column: 12711_2026_1115_MOESM7_ESM.xlsx-FamilyASV6Little-SYMBOL

Genes (25): ANAPC4, C1QTNF7, CC2D2A, CCKAR, CLRN2, CPEB2, CRMP1, GRPEL1, JAKMIP1, KCNIP4, LDB2, LGI2, PI4K2B, PPARGC1A, PPP2R2C, QDPR, RBPJ, SEPSECS, SLC34A2, SMIM20, SORCS2, STIM2, TADA2B, TBC1D14, TBC1D19
Column: 12711_2026_1115_MOESM7_ESM.xlsx-FamilyASV6Huge-SYMBOL

Genes (9): AACS, ATP6V0A2, CCDC92, CDK2AP1, DDX55, EIF2B1, GTF2H3, SBNO1, TMEM132B
Column: 12711_2026_1115_MOESM7_ESM.xlsx-FamilyASV6chr15-SYMBOL; 12711_2026_1115_MOESM7_ESM.xlsx-GeneraASV6chr15-SYMBOL

Genes (20): AATF, ACACA, CA4, DDX52, DHRS11, DUSP14, DYNLL2, GGNBP2, HEATR6, HNF1B, IFT20, LHX1, LYRM9, MSI2, NOS2, SGSM2, TADA2A, TMEM97, TNFAIP1, WSB1
Column: 12711_2026_1115_MOESM7_ESM.xlsx-FamilyASV11chr19-SYMBOL

Genes (5): ADD3, ADRA2A, MXI1, SMC3, SMNDC1
Column: 12711_2026_1115_MOESM7_ESM.xlsx-FamilyASV45ch6-SYMBOL

Genes (10): BCO1, BRD2, CDYL2, CENPN, CMC2, CMIP, GAN, GCSH, MPHOSPH6, NMNAT3
Column: 12711_2026_1115_MOESM7_ESM.xlsx-FamilyASV51ch11-SYMBOL

Genes (14): AKR1B1, AKR1E2, BID, BPGM, CACNA1C, CECR2, DERA, EPS8, IL17RA, LMO3, PEX26, PTPRO, STRAP, USP18
Column: 12711_2026_1115_MOESM7_ESM.xlsx-FamilyASV51ch1-SYMBOL

Genes (12): ASB5, CEP44, FBXO8, GALNTL6, GLRA3, GPM6A, HAND2, HPGD, SPATA4, SPCS3, VEGFC, WDR17
Column: 12711_2026_1115_MOESM7_ESM.xlsx-FamilyASV51ch4-SYMBOL

Genes (64): ABCG2, ACTR1A, AIFM2, ANAPC16, ARL3, ASCC1, ATP5MK, BORCS7, CNNM2, COMTD1, CUEDC2, CYP2C18, DLG5, DPCD, EIF4EBP2, FBXL15, GBF1, HELLS, HIF1AN, HK1, HKDC1, KAT6B, KAZALD1, KCNMA1, KIFBP, LBX1, MACROH2A2, MCU, MICU1, NDUFB8, NFKB2, NT5C2, NUDT13, P4HA1, PALD1, PAX2, PCBD1, PCGF6, PIK3AP1, PITX3, PLA2G12B, POLR3A, PSAP, PSD, RPS24, SCD, SFXN2, SGPL1, SLC68A1, SUFU, SUPV3L1, TAF5, TLL2, TLX1, TM9SF3, TMEM150B, TRIM8, TSPAN15, TWNK, VDAC2, VPS26A, WBP1L, ZCCHC24, ZP4
Column: 12711_2026_1115_MOESM7_ESM.xlsx-FamilyASV51ch6-SYMBOL

Genes (22): C20orf173, C2CD2L, CHEK1, DCPS, DPAGT1, EI24, ETS1, FEZ1, FLI1, H2AX, HEPACAM, KCNJ5, KIRREL3, MSANTD2, PKNOX2, PUS3, RPUSD4, SIK2, SIRAL1, SRPRA, STT3A, TIRAP
Column: 12711_2026_1115_MOESM7_ESM.xlsx-FamilyASV51ch24-SYMBOL

Genes (7): AKAIN1, ARHGAP28, DLGAP1, LAMA1, LRRC30, PTPRM, ZBTB14
Column: 12711_2026_1115_MOESM7_ESM.xlsx-GeneraASV6chr2-SYMBOL

Genes (51): ABCE1, ABLIM2, AFAP1, ANAPC10, ANAPC4, C1QTNF7, CC2D2A, CCKAR, CLRN2, CPEB2, CRMP1, EVC2, GAB1, GRPEL1, HHIP, HS3ST1, INPP4B, JAKMIP1, KCNIP4, LAP3, LCORL, LDB2, LGI2, NSG1, PACRGL, PCDH7, PI4K2B, PPARGC1A, PPP2R2C, QDPR, RAB28, RBPJ, SEPSECS, SLC2A9, SLC34A2, SLIT2, SMAD1, SMARCA5, SMIM20, SORCS2, STIM2, STK32B, STX18, TADA2B, TBC1D14, TBC1D19, TMEM128, USP38, WDR1, ZNF518B, ZNF827
Column: 12711_2026_1115_MOESM7_ESM.xlsx-GeneraASV6chr4-SYMBOL

Genes (12): CADM1, CBL, CLDN25, NECTIN1, POU2AF1, RBM7, REXO2, THY1, UBE4A, USP2, USP28, ZBTB32
Column: 12711_2026_1115_MOESM7_ESM.xlsx-GeneraASV6chr24-SYMBOL

Genes (8): ARX, GK2, IL1RAPL1, PCYT1B, PDK3, TAB3, TASL, ZFX
Column: 12711_2026_1115_MOESM7_ESM.xlsx-GeneraASV79chr1-SYMBOL

Genes (10): CYP2C18, HELLS, PIK3AP1, POFUT4, SEC24C, TLL2, TM9SF3, USP54, ZP4, ZSWIM8
Column: 12711_2026_1115_MOESM7_ESM.xlsx-GeneraASV79chr6-SYMBOL

Genes (22): ACOT9, APOO, BEND2, CNKSR2, EIF1AX, EIF2S3, KLHL15, KLHL34, MAP3K15, MAP7D2, MBTPS2, PDHA2, PHEX, PPEF1, PRDX4, RAI2, RPS6KA3, RS1, SCML2, SH3KBP1, SMPX, SMS
Column: 12711_2026_1115_MOESM7_ESM.xlsx-GeneraASV89chr1-SYMBOL

Genes (15): BCKDHB, CGAS, COL12A1, COX7A2, EEF1A1, ELOVL4, FILIP1, HTR1B, IMPG1, IRAK1BP1, KCNQ5, MTO1, MYO6, SH3BGRL2, SLC17A5
Column: 12711_2026_1115_MOESM7_ESM.xlsx-ASV56chr3-SYMBOL

Genes (9): AKR1D1, ATP6V0A4, BRAF, DENND2A, HIPK2, KDM7A, MRPS33, RAB19, SLC37A3
Column: 12711_2026_1115_MOESM7_ESM.xlsx-ASV191chr1-SYMBOL

Genes (14): CALHM5, COL10A1, DCBLD1, DSE, FAM162B, FRK, KPNA5, NT5DC1, NUS1, ROS1, RWDD1, SLC35F1, TRAPPC3L, VGLL2
Column: 12711_2026_1115_MOESM7_ESM.xlsx-ASV191chr3-SYMBOL

Genes (29): AIFM2, ANAPC16, ASCC1, CCAR1, DLG5, EIF4EBP2, HK1, HKDC1, HNRNPH3, KCNMA1, KIFBP, MACROH2A2, MCU, MICU1, NUDT13, P4HA1, PALD1, PBLD, PCBD1, PLA2G12B, POLR3A, PSAP, RPS24, RUFY2, SGPL1, SUPV3L1, TSPAN15, VPS26A, ZCCHC24
Column: 12711_2026_1115_MOESM7_ESM.xlsx-ASV191chr6-SYMBOL

Genes (20): ACOT11, BSND, COA7, CPT2, CZIB, DHCR24, DIO1, DMRTB1, GPX7, IFT25, LRP8, PARS2, SCP2, SLC1A7, SSBP3, TCEANC2, TMEM59, TMEM61, TUT4, ZYG11A
Column: 12711_2026_1115_MOESM7_ESM.xlsx-ASV191chr8-SYMBOL

Genes (20): ADCY9, ALG1, ANTKMT, CREBBP, EEF2KMT, FBXL16, IFT38, JMJD8, NME3, RAB11FIP3, RHBDL1, RHOT2, SBK1, SEC14L5, SEPTIN12, SPSB3, STUB1, UBN1, WDR24, XPO6
Column: 12711_2026_1115_MOESM7_ESM.xlsx-ASV191chr14-SYMBOL

Genes (14): C1QL2, C2orf76, DBI, EN1, FAIM, INSIG2, ITGB5, KALRN, MARCO, OSBPL11, SNX4, STEAP3, UMPS, ZNF148
Column: 12711_2026_1115_MOESM8_ESM.xlsx-FamilyASV299chr7-SYMBOL

Genes (18): CDH19, CIDEA, DOK6, GNAL, IMPA2, LDLRAD4, MC2R, MC5R, MIMS1, MPPE1, PRELID3A, PTPN2, RTTN, SEH1L, SOCS6, SPIRE1, TMX3, TUBB6
Column: 12711_2026_1115_MOESM8_ESM.xlsx-GeneraASV971chr2-SYMBOL

Genes (5): ACTR2, ETAA1, MEIS1, RAB1B, SPRED2
Column: 12711_2026_1115_MOESM8_ESM.xlsx-GeneraASV971chr3-SYMBOL

Genes (19): ACP2, ARFGAP2, CHRM4, CKAP5, CRY2, DDB2, DGKZ, FREY1, LARGE2, MAPK8IP1, MDK, NR1H3, PACSIN3, PHF21A, PSMC3, RAPSN, SLC35C1, SLC39A13, SPI1
Column: 12711_2026_1115_MOESM8_ESM.xlsx-GeneraASV971chr5-SYMBOL

Genes (10): ATIC, BARD1, COL6A3, ERBB4, FN1, IKZF2, MLPH, RBM44, UBE2F, VWC2L
Column: 12711_2026_1115_MOESM8_ESM.xlsx-GeneraASV971chr7-SYMBOL

Genes (19): BOK, CAB39, ETV5, FOXL2, HDLBP, HES6, KIF1A, OTOS, PER2, PIK3CB, PPP1R7, PTTG1IP, RBP1, RBP2, ST6GAL1, STK25, SUMO3, UBE2G2, VAMP2
Column: 12711_2026_1115_MOESM8_ESM.xlsx-GeneraASV971chr9-SYMBOL

Genes (30): AMFR, ATP6V0D1, B3GNT9, CBFB, CFDP1, CMTR2, CNOT1, COG4, DNAAF1, DPEP2, DUS2, FA2H, FTO, GLG1, HSDL1, HYDIN, IL34, LPCAT2, MBTPS1, MMP2, MTSS2, NFATC3, PHAF1, RFWD3, SETD6, SLC12A4, SLC6A2, ST3GAL2, VAC14, ZNRF1
Column: 12711_2026_1115_MOESM8_ESM.xlsx-GeneraASV971chr11-SYMBOL

Genes (15): AHCYL2, ARF5, DENND6B, DMD, GCC1, IRF5, LMF2, MIOX, NME6, NRF1, RABL2A, SMO, STRIP2, TNPO3, UBE2H
Column: 12711_2026_1115_MOESM8_ESM.xlsx-ASV232chr1-SYMBOL

Genes (35): ABCD3, AGL, ALG14, ARHGAP29, C1orf146, CCDC18, CDC14A, COL11A1, DBT, DIPK1A, DPH5, DPYD, DR1, EXTL2, FRRS1, GLMN, HMCN1, LRRC39, OLFM3, PALMD, PLA2G4A, PLPPR4, PLPPR5, RTCA, S1PR1, SASS6, SLC30A7, SLC35A3, SLC71A1, SNX7, TGFBR3, TLCD4, TPR, TRMT13, VCAM1
Column: 12711_2026_1115_MOESM8_ESM.xlsx-ASV232chr8-SYMBOL

Genes (13): ADAM11, CDK5R1, DCAKD, DNAAF19, EFTUD2, FMNL1, GJC3, GOSR2, GTSF1, MAP3K14, NMT1, NSF, WNT3
Column: 12711_2026_1115_MOESM8_ESM.xlsx-ASV232chr27-SYMBOL

Genes (5): ANKRD50, CENPC, TMPRSS11D, UGT2A1, YTHDC1
Column: 12711_2026_1115_MOESM8_ESM.xlsx-ASV302chr4-SYMBOL

Genes (10): C1QL2, C2orf76, CCDC93, DBI, EN1, FAIM, INSIG2, MARCO, OSBPL11, STEAP3
Column: 12711_2026_1115_MOESM8_ESM.xlsx-ASV302chr7-SYMBOL

Genes (12): ANXA11, BMS1, CISD1, CTNNA3, ECD, JMJD1C, LRRTM3, PCDH15, REEP3, SIRT1, TFAM, UBE2D1
Column: 12711_2026_1115_MOESM8_ESM.xlsx-ASV333chr6-SYMBOL

Genes (24): ABLIM1, CACUL1, CASP7, DCLRE1A, DENND10, FHIP2A, GFRA1, GRK5, HABP2, HSPA12A, INPP5F, MCMBP, NANOS1, NHLRC2, NRAP, PDZD8, PLEKHS1, PNLIPRP1, PRLHR, RGS10, SFXN4, SHTN1, TIAL1, VAX1
Column: 12711_2026_1115_MOESM8_ESM.xlsx-ASV443chr6-SYMBOL

Genes (9): BRSK1, CD81, CTSD, DUSP8, IFITM10, IGF2, MOB2, TH, TNNT3
Column: 12711_2026_1115_MOESM8_ESM.xlsx-ASV476chr5-SYMBOL

Genes (13): ACOT11, BSND, CZIB, DHCR24, DIO1, DMRTB1, IFT25, LRP8, PARS2, SSBP3, TCEANC2, TMEM59, TMEM61
Column: 12711_2026_1115_MOESM8_ESM.xlsx-ASV476chr8-SYMBOL

Genes (8): APC2, B3GNT3, DAZAP1, JAK3, REEP6, RPS15, SGTA, THOP1
Column: 12711_2026_1115_MOESM8_ESM.xlsx-ASV761chr28-SYMBOL

Genes (19): CAMK2A, CD74, CDX1, CSF1R, DCTN4, FLT4, G3BP1, GLRA1, GM2A, GRIA1, MFAP3, NMUR2, PDGFRB, RBM22, RPS14, SLC36A1, SMIM3, TCOF1, TNIP1
Column: 12711_2026_1115_MOESM8_ESM.xlsx-ASV899chr13-SYMBOL

Genes (28): ANKRD12, APCDD1, CBLN2, CDH19, CIDEA, DOK6, GNAL, IMPA2, LDLRAD4, MC2R, MC5R, MIMS1, MOG, MPPE1, NAPG, NETO1, PPP4R1, PRELID3A, PTPN2, RALBP1, RTTN, SEH1L, SOCS6, SPIRE1, TMX3, TUBB6, TWSG1, VAPA
Column: 12711_2026_1115_MOESM8_ESM.xlsx-ASV971chr2-SYMBOL

Genes (5): ACTA2, ANKRD22, CXCL12, FAS, TMEM72
Column: 12711_2026_1115_MOESM8_ESM.xlsx-ASV971chr6-SYMBOL

Genes (8): ATIC, BARD1, COL6A3, FN1, MLPH, RBM44, UBE2F, VWC2L
Column: 12711_2026_1115_MOESM8_ESM.xlsx-ASV971chr7-SYMBOL

Genes (27): ATG7, ATP2B2, ATRIP, BAP1, CNBP, GNAI2, GNAT1, IPPK, ISY1, MKRN2, MKRN2OS, OGN, OMD, PPARG, RAF1, RBM10, SEMA3F, SEMA3G, SHISA5, SLC38A3, SLC6A1, SLC6A11, SYN2, TAMM41, TIMP4, TSEN2, VGLL4
Column: 12711_2026_1115_MOESM8_ESM.xlsx-ASV971chr12-SYMBOL

Paper: PMC13786942
